Paper: PMC8193934
Gene lists read by software from the paper's tables and supplementary files (Rummagene). Names were converted to human gene symbols, whatever the organism studied; row order is not kept.

Column: Table4.XLSX-Sheet1-Unnamed_0
Caption: Click here for additional data file
Genes (218): ABCC1 ABCG2 ACHE ACP3 ADCYAP1 ADH1C ADIPOR2 ADRA1A ADRA1B ADRA2A ADRA2C ADRB1 ADRB2 AHR AKR1B1 AKT1 ALOX5 APOB AR BAD BAX BCL2 BCL2L1 BDNF BIRC5 CA2 CACNA1S CASP1 CASP3 CASP8 CASP9 CAT CAV1 CCKAR CCL2 CCNA2 CCNB1 CCND1 CD163 CD40LG CDK1 CDK2 CDK4 CDKN1A CES1 CETP CHEK1 CHEK2 CHRM1 CHRM3 CHRNA2 CHUK CLDN4 COL1A1 COL3A1 CREB1 CTSD CXCL10 CXCL11 CXCL2 CXCL8 CYCS CYP19A1 CYP1A1 CYP1A2 CYP1B1 CYP3A4 DPEP1 DPP4 DRD1 DUOX2 E2F1 E2F2 EDN1 EGF EGFR ELK1 ENPEP EPHB2 ERBB2 ERBB3 ESR1 ESR2 F3 F7 FABP1 FABP5 FASN FOS FOSL1 FOSL2 GABRA1 GAP43 GJA1 GOT1 GSK3B GSR GSTM1 GSTP1 HAS2 HIF1A HMGCR HMOX1 HSPA5 HSPB1 HTR3A ICAM1 IFNG IGF2 IGFBP3 IKBKB IL10RA IL1A IL1B IL2RA IL4 IL6R INSRR IRF1 IRS1 JUN KCNH2 KDR LDLR LPL LTA4H LYZ MAOA MAOB MAP2K4 MAPK1 MAPK10 MAPK14 MAPK3 MAPK8 MMP1 MMP2 MMP3 MMP9 MPO MTTP MYC NCF1 NFATC1 NFE2L2 NFKBIA NOS2 NOS3 NOX5 NPEPPS NQO1 NR1I2 NR1I3 NR3C1 NR3C2 NTRK2 ODC1 OLR1 OPRD1 OPRM1 PARP1 PCOLCE PDE10A PDX1 PGR PLA2G4A PLAT PLAU PLB1 PNP PON1 POR PPARA PPARD PPARG PRKCA PRKCB PRSS1 PRSS3 PSMD3 PSMG1 PTGS1 PTGS2 PYGM PYY RAF1 RASSF1 RB1 RELA RUNX1T1 RUNX2 RXRA RXRB SCD SCN5A SELE SERPINE1 SLC2A2 SLC6A2 SLC6A3 SLC6A4 SLPI SOAT1 SOD1 SPP1 SREBF1 STAT1 STAT3 THBD TIMP1 TNFAIP6 TOP2A TP53 TRPV1 UCP2 UGT1A1 VCAM1 VEGFA

Column: Table3.XLSX-Sheet1-Unnamed_1
Caption: Click here for additional data file
Genes (12): ABCB1 CACNA1A CALM1 CYP2B6 CYP2C8 CYP2D6 CYP3A4 NR1I3 OPRD1 OPRK1 OPRM1 POMC

Column: Table3.XLSX-Sheet1-Unnamed_3
Caption: Click here for additional data file
Genes (141): ABCA1 ABCA4 ABCB1 ABCB4 ABCG8 ACTA2 ADAM17 ADH1C AGL AIF1 APC ARPC1B ATG16L1 ATP1A1 ATP2C1 BCKDHB BMPR2 CALHM1 CAV3 CD36 CHCHD2 COPA CRB2 CTLA4 CX3CR1 DBT DHTKD1 DHX16 DNAJB11 DNAJC6 DZIP1L ECE1 ECM1 EGFR EGR2 EIF4G1 ELOVL4 ENPP1 FARSB FIG4 FOXD3 GARS1 GATA4 GBA1 GBE1 GDAP1 GDNF GIGYF2 GLE1 GNB4 GYG1 HARS1 HEXB HFE HLA-DPB1 HLA-DQA1 HLA-DQB1 HNRNPA2B1 HOXD10 HSPB1 HTRA2 HTT IL10 IL23R IL6 INAVA IRF5 IRGM IRS1 JPH1 KIF1B LIPA LMNA LPA LRSAM1 MAPK14 MFN2 MME MPV17 MPZ MTHFR MUC1 NCF1 NCF2 NDRG1 NEFL NLRP3 NOS3 NOTCH1 NOTCH2NLC PARK7 PDCD1 PDE11A PDE8B PDZD7 PGAM2 PHOX2B PHYH PINK1 PKD2 PKHD1 PLAU PLEKHG5 PMP2 PNPLA2 POGLUT1 PON1 PON2 PPM1K PRKAG2 PRKN PROM1 PSAP PSEN2 RAB7A RET RHCE SAG SAR1B SEC63 SFRP4 SH3TC2 SLC17A5 SLC25A16 SLURP1 SNCA SP110 SQSTM1 SURF1 TBP TG TLR5 TNFRSF11B TNNI3K TRIM2 UCHL1 VCP YARS1 ZAP70 ZFAT ZNF687

Column: Table3.XLSX-Sheet1-Unnamed_4
Caption: Click here for additional data file
Genes (380): ABCA1 ABCA4 ABCF1 ABCG8 ACE2 ACP5 ACVR1 ADA ADGRE5 ADIPOQ ADORA1 ADORA2A ADORA2B ADORA3 ADRB2 AFAP1L2 AGER AGL AGT AGTR1 AHSG AIF1 AIF1L AIMP1 AKT1 ALOX15 ALOX5 ALOX5AP ANXA1 AOAH AOC3 AOX1 APOA2 APOE APOL3 AR ASPA ATP7B ATRN AZU1 B4GALT1 BCKDHA BCKDHB BCL6 BDKRB1 BDKRB2 BEST1 BLNK BMP2 BMP6 BMPR1B C3 C3AR1 C4A C4B C5 CALCA CALCRL CARD18 CASP6 CCDC180 CCL1 CCL11 CCL13 CCL15 CCL16 CCL17 CCL18 CCL19 CCL2 CCL20 CCL21 CCL22 CCL23 CCL24 CCL25 CCL26 CCL3 CCL3L3 CCL4 CCL5 CCL7 CCL8 CCR1 CCR2 CCR3 CCR4 CCR5 CCR7 CD14 CD163 CD180 CD24 CD276 CD40 CD40LG CD44 CD47 CDO1 CEBPB CHIA CHRNA7 CHST1 CHST2 CHST4 CIITA CLCN1 CLCN5 CLEC7A CMA1 CNR1 CNR2 CRH CRP CTNNBIP1 CTSB CX3CL1 CXCL1 CXCL10 CXCL11 CXCL13 CXCL2 CXCL3 CXCL6 CXCL8 CXCL9 CXCR1 CXCR2 CXCR4 CYBA CYBB CYP4F11 CYSLTR1 EDNRA ELANE ELF3 EPHX2 EPM2A F11R F2R F3 F9 FABP4 FAS FASLG FOS FPR2 G6PC1 GAA GAL GALC GATD1 GBE1 GDF15 GHRL GHSR GLRA1 GNS GPR68 GPX1 GPX2 GPX4 HDAC4 HDAC5 HDAC7 HDAC9 HEXA HIF1A HMGB1 HMOX1 HRH1 HRH4 IFNA2 IFNG IGFBP4 IL10 IL10RB IL13 IL15 IL17A IL17B IL17C IL17D IL17F IL18RAP IL1A IL1B IL1RAP IL1RN IL2 IL20 IL22 IL23A IL23R IL25 IL27 IL2RA IL36A IL5 IL6 IL6ST IL9 ILRUN INS IRAK2 IRGM ITCH ITGA2 ITGAL ITGB2 ITGB6 JAK2 JCAD KDM6B KL KLKB1 KLRG1 KNG1 LBP LIAS LIPA LTA LTA4H LTB4R LY75 LY86 LY96 LYZ MAP2K3 MEFV MGLL MIF MMP25 MRE11 MS4A2 MYD88 NAGLU NCF1 NCF2 NCR3 NDFIP1 NDP NDST1 NF1 NFAM1 NFATC3 NFATC4 NFE2L1 NFKB1 NFKBID NFKBIZ NFRKB NFX1 NGF NLRC4 NLRP12 NLRP3 NMI NOD1 NOX1 NOX4 NPC1 NPC2 NPY5R NT5E OLR1 OPRM1 ORM1 OSM OSMR P2RX7 PARP4 PDE5A PDPN PEX7 PHYH PKD1 PKD1L1 PKD1L2 PKD1L3 PKD2 PKD2L1 PKD2L2 PKDREJ PKHD1 PKHD1L1 PLA2G2A PLA2G2D PLA2G2E PLA2G4A PLA2G4B PLA2G4C PLA2G7 PLAA PLP1 PPARG PRDX2 PRDX5 PRKCA PRNP PROK2 PSAP PSEN2 PSMB4 PTAFR PTGS2 PTX3 PXK PYCARD PYGL PYGM RAC1 REG3A REG3G RELA RIPK2 RXRA S100A12 S100A8 S100A9 S1PR3 SAA1 SBNO2 SCG2 SCGB1A1 SCN9A SCUBE1 SELE SELP SERPINA3 SERPINC1 SERPINE1 SERPINF1 SGMS1 SH2D1A SIGLEC1 SLC11A1 SLC25A16 SLC2A4RG SLC6A19 SMAD1 SPP1 STAB1 STAT5A STAT5B TAC1 TACR1 TGFB1 TGM2 THBS1 TICAM1 TICAM2 TIRAP TLR1 TLR10 TLR2 TLR3 TLR4 TLR5 TLR6 TLR7 TLR8 TLR9 TNF TNFAIP6 TNFRSF11B TNFRSF1A TNFRSF1B TNFRSF4 TNFSF4 TOLLIP TP73 TPST1 UACA UCN VCAM1 VNN1 XCR1 ZFP36 ZNF687

Column: Table3.XLSX-Sheet1-Unnamed_5
Caption: Click here for additional data file
Genes (63): ADAM17 CHRM1 CNR2 CXCL10 CXCR1 CXCR2 DHFR DHODH DRD2 ESR2 ESRRA ESRRB ESRRG FAP GABBR1 GABBR2 GABRA1 GABRA2 GABRA3 GABRA5 GABRB2 GABRG2 GLP2R GSR HTR4 ICAM1 IFNG IL10 IL10RB IL12A IL23A IL23R ITGA4 LTB4R LTB4R2 MADCAM1 MAPK12 MAPK14 NFKB1 NFKB2 NOD2 NR3C1 NTSR1 OPRK1 P2RX7 PDE2A PDF PPARG PTAFR PTGS1 PTGS2 REL RELA RELB RET SELE SLC6A1 SLC6A11 TBXAS1 TLR9 TNF TNFRSF1A TPSAB1
